Source: Rummagene, which extracts columns of genes from supplementary tables. Genes are given as human symbols even where the study used another organism, and not in the table's order.

Genes (459): KCNJ11, PRICKLE1, GRIN2A, MFSD8, CLCN4, COQ9, GRIA3, DDC, KCNH6, COG8, TREX1, PEX2, PRRT2, PTS, SCN2B, SLC9A9, NHLRC1, SLC25A12, KCNK3, DBP, CA1, KCNV2, GRIN2C, GRIK1, ASIC1, BTD, SPAST, CHRNA2, COQ2, LIAS, HCN4, SLC52A2, PAH, KLK1, CUL4B, SMARCA2, SLC17A7, FADD, EN2, HTR1A, GLUD1, CNP, GABRG2, FOLR1, IDS, TSEN34, EMX2, GRIK2, NDUFV1, VAMP2, GLRB, ASAH1, GABRA1, GABRB2, GABRD, NRXN1, MEF2C, CHRFAM7A, RBPJ, ACOX1, CYP4F11, DIAPH3, PDHA1, UBC, CPT2, SLC20A2, CTDP1, ADGRG1, ACTA2, HSD17B10, KARS1, CCDC88C, TBCE, ACP1, PSEN2, CCL4, TLR3, GRIN2D, SLC35C1, ARHGEF15, PRODH, TCF4, RELN, TSEN2, GAMT, RPS6KA3, PRKN, FLNA, PDCD10, PEX16, PPT1, ATP1A2, SEZ6, RBFOX1, PHOX2A, CLN3, HCN1, AQP4, PEX13, NPY, PAFAH1B1, SCN5A, SLC1A2, EEF1A2, SUOX, SLC9A6, AFG3L2, EGR3, MBD5, MYO5C, ATN1, SYP, CNTF, NTRK1, ATP7A, PDYN, HCFC1, GM2A, ASS1, SCN7A, QDPR, IDH2, PEX10, KDM5C, CNTNAP2, AMACR, CACNA1H, TSPO, ATP1A3, DYRK1A, SLC6A13, PEX19, PRICKLE2, FKTN, MTMR9, PALLD, ALDH5A1, SCN2A, PSAT1, GABRA6, LGI4, DNM1, KCNT1, UBE3A, HEXB, CLCN2, TUBGCP6, SV2A, PSEN1, CLN5, ACADM, ASPM, RAB39B, ADORA1, MIB1, DCX, LGI1, ADK, SCN4A, HEXA, ARG1, ASCL1, GCH1, PKHD1, CACNB4, KCTD7, IER3IP1, CACNA1A, BDNF, PSAP, PHGDH, HDAC4, GPHN, CHD2, DLX2, SLC1A1, SLC16A1, SLC17A5, RHOA, SERPINI1, GLDC, KCNH5, PIGN, GCM2, STRADA, RNASEH2A, SYT11, VPS13A, SLC2A1, DPM1, MAPK3, MOCS1, NSF, CLIC2, CHRNB2, EIF2AK3, SLC25A22, PIGV, TK2, PLCB1, CASP9, ARHGEF9, GABRA5, CDK5, AGTR2, CCL3, ADGRV1, OPHN1, SLC46A1, DHFR, GRIN2B, PIGO, SLC6A1, COL6A2, PEX3, GLB1, NSDHL, CACNG2, CDKL5, SLC19A3, D2HGDH, PC, PNKD, RHAG, AUH, INA, DEPDC5, TRMU, GC, CHRNA4, FARS2, TICAM1, UBE2A, FOXG1, PPP1R3C, KCND2, ALG13, TMEM67, ATP6AP2, MTR, BRAT1, GABBR2, GJD2, SZT2, ATP2A2, SMARCA4, FUCA1, SCN8A, ASPA, FOS, SYNGAP1, PEX1, SLC35A2, SOBP, SHANK3, NF1, SRGAP2, SYN1, MBTPS2, JRK, TBC1D24, SLC35A3, KCNK9, GABRB3, ALDH4A1, CALHM1, ACY1, PNPO, CLN8, MOCS2, SLC4A3, CACNA2D2, TRMT44, EHMT1, MAP2, PEX5, L1CAM, HOXA1, CBS, SPR, CLEC18A, SLC25A13, SLC12A6, MSN, ABCC8, SCN9A, EFHC1, GRM1, TNS1, ACSF3, LGI2, SLC9A2, POLG, SLC12A1, KCNMA1, PEX6, SEPSECS, CASR, CPS1, PIGA, PEX14, BCKDK, GJA1, SCARB2, COQ8A, STXBP1, KCNQ3, GABRA4, GABBR1, HNRNPU, HEPACAM, POLG2, GRIN1, LMBRD1, GRN, GOSR2, CS, EPM2AIP1, TNF, STK11, NGLY1, KCNQ4, U2AF1, NDP, GCDH, ACTB, CRH, MAOB, TUBA8, CHRNA5, PEX12, DLX5, GABRR2, MANBA, EGF, PIR, CHRNA7, TUBB2B, TSEN54, SCN1A, WARS1, PTEN, PEX26, CASK, CTSD, NTRK2, EXT1, MOG, DGKD, ROGDI, HPD, ACO2, NIPA2, KRIT1, AP4E1, SLC6A19, SLC9A3, ATP6V0A2, PRF1, IMPA2, RANBP2, PTH, LAMA2, ABCC2, GATM, PCDH19, CPA6, NAGA, SCN1B, EPM2A, KCNAB1, ADSL, CLN6, JUN, ELOVL4, OPA1, OPRM1, ELP4, NDE1, PRNP, CACNA1E, SRPX2, PNKP, SCN3A, COG6, ARSA, MECP2, TUBA1A, GCSH, RMND1, PDHX, GAD1, AMT, WDR45, TPP1, ZEB2, ANK3, SLC6A11, CNR1, GLRA1, LIFR, PIGL, SLC12A5, UBR5, SPTAN1, SNIP1, IL6ST, MED17, KCNQ2, KCNJ10, CCM2, HCCS, LAMB1, GBA1, ST3GAL5, KCNE2, MMADHC, TRPM6, OTX2, DPYS, SLC1A3, PFKM, ANKRD11, CACNA1G, EFHC2, SDHA, ARX, HCN2, MR1, KCNJ6, GABRB1, SCN3B, PFKL, CSTB, KCNA1, TSC1, LBR, MTHFR, KCNJ1, TBX1, SLC6A8, RNF213, ATIC, PHF6, HLCS, ME2, CNTN2, CLCNKB, ST3GAL3, ALDH7A1, CYP11A1, COL4A1, HAX1, NEDD4L, ADAR, IQSEC2, TSC2, BRD2, VLDLR
Column: 12881_2018_535_MOESM1_ESM.xlsx-Sheet1-ABAT
Caption: (DNA Blood Mini Kit, Qiagen, Hilden, Germany). Targeted panel sequencing was performed for the **1**  The gene list of epilepsy panel. (XLSX 45 kb)

Paper: PMC5806251
